Source: Rummagene, which extracts columns of genes from supplementary tables. Genes are given as human symbols even where the study used another organism, and not in the table's order.

Genes (5): KDR, PECAM1, PDGFRB, PTK2, EPHB1
Column: fcell-09-688388.nxml--Binding_partner
Caption: information on Nck1/2 SH2 identified binding partners and their interacting sequences are provided in **Table 1**  Some of the known Nck1/2 SH2 binding partnersPDGFRBEPHB1PDGFRFAKVEGFR2Flt-1 (VEGFR1)NephrinCortactinPECAM-1BCR-Abl

Paper: PMC8187788
